Paper: PMC7555297
Source: Rummagene, which extracts columns of genes from supplementary tables. Genes are given as human symbols even where the study used another organism, and not in the table's order.

Column: ijms-21-06598-s001.xlsx-Hoja1-Unnamed_2
Caption: Click here for additional data file
Genes (95): PLCG2, NRAS, ATP2B1, GNB3, KRAS, SRC, TRPV1, CACNA1G, ADCY3, GRIN2B, CALM2, GNA11, ERBB2, CALM3, EGFR, SLC8A1, NFATC2, ATF4, ATP2C1, HDAC6, TGFB1, HTR2A, TRPC6, PPP3CA, EP300, GAPDH, NPR2, CACNA1C, GNG2, IL6, HDAC4, PRKCZ, ITPR3, KIT, CREB1, RYR1, GNAI1, MEF2A, ATP2A2, NFATC1, GUCY2D, CACNA1F, RRAS, TRPC1, HDAC2, GRIN1, PRKCB, GNB2, PLCB3, PLCG1, GNAQ, GUSB, PRKCE, HDAC1, CAMK4, PLCD1, HPRT1, NFATC4, MEF2D, CD3E, PLCB2, GNAO1, CALM1, HDAC3, PRKCD, VEGFA, MEF2C, PLCB1, SLC9A3, GNAI2, GNAS, NFAT5, CACNA1H, ITPR1, HTR2C, CREBBP, TRPC3, TRPV6, NPR1, HTR1A, NFATC3, CACNA1S, PRKCA, GNAI3, RYR2, PPP3R1, PLCE1, GNB1, KDR, HRAS, CD247, SLC9A1, QDPR, IGF1R, ATP2A1

Column: ijms-21-06598-s001.xlsx-Hoja2-Unnamed_0
Caption: Click here for additional data file
Genes (93): QDPR, GNAI2, ATP2A2, MEF2C, NPR1, PRKCE, NFATC2, TRPC6, ATP2A1, TRPV1, GNAI1, CALM2, PLCB2, PLCD1, GNB2, MEF2D, PLCB1, ATP2C1, HTR1A, HDAC3, GUSB, HDAC4, PLCE1, CD3E, TRPC3, EGFR, CREBBP, GRIN2B, TGFB1, MEF2A, SLC9A1, NFATC4, ADCY3, CACNA1S, GNG2, ATP2B1, PPP3CA, ATF4, GNAI3, NFAT5, GUCY2D, PRKCZ, NRAS, HTR2A, TRPV6, PPP3R1, GNAQ, CACNA1F, PLCG1, CALM3, HDAC6, GNA11, SLC9A3, KRAS, GNB3, CAMK4, GNAO1, ITPR3, CD247, HDAC2, ITPR1, IGF1R, NFATC1, SRC, KIT, PLCG2, GNB1, PRKCA, CREB1, ERBB2, RYR2, HDAC1, HTR2C, CALM1, PRKCB, RRAS, CACNA1C, NPR2, PLCB3, GRIN1, CACNA1H, TRPC1, IL6, RYR1, CACNA1G, SLC8A1, KDR, NFATC3, EP300, GNAS, PRKCD, VEGFA, HRAS
